Paper: PMC7744058
Source: Rummagene, which extracts columns of genes from supplementary tables. Genes are given as human symbols even where the study used another organism, and not in the table's order.

Column: pone.0243914.s001.xlsx-Supplementary-Unnamed_0
Caption: The list of 30 genes examined using the TaqMan gene expression array in this study.Among 30 studied genes, 12 were omitted (non-bolded genes). This study considered a log2-fold change significant at thresholds over 1 and under -1 (i.e., > two-fold change). Additionally, this approach was only applied to 4°C, 12°C and 24°C groups as all cells died upon storage at 37°C.(XLSX)  Click here for additional data file
Genes (27): PPARA, ITGB8, KRT10, CDKN2B, HUS1, EFEMP1, TGFB2, GADD45B, CDKN1A, HPRT1, BRCA2, CCNH, FASTKD4, HDAC6, KRT1, NAIP, RPSA, CASP4, CCNA2, GAPDH, IKBKE, TAF1D, EPHA4, RPL13A, KPNA2, TP53, H4C2
